Paper: PMC9426064
Source: Rummagene, which extracts columns of genes from supplementary tables. Genes are given as human symbols even where the study used another organism, and not in the table's order.

Column: IJO-70-2280.nxml--Gene
Caption: also been reported due to mutations in FOXC1, PITX2, CYP1B1, FOXD3, and TRIM44 genes [**Table 3**]  Non-PAX6 mutations associated with aniridiaFOXC1PITX2CYP1B1FOXD3TRIM44
Genes (5): CYP1B1, FOXC1, FOXD3, PITX2, TRIM44
